Paper: PMC6252313
Gene lists read by software from the paper's tables and supplementary files (Rummagene). Names were converted to human gene symbols, whatever the organism studied; row order is not kept.

Column: Table_3.xlsx-Sheet1-Unnamed_5
Caption: typhoid on chromosome 5 contained 16 protein coding genes and 2 microRNAs (Supplementary Table **S3**)  Click here for additional data file
Genes (127): MYOF, TRMT61A, DHX38, CREG1, IL5, SH2B2, CCKBR, BTG2, GDF3, MED20, DTX2, BAG5, SUGP2, TDRD9, NTM, CLIC4, LAPTM4B, TOMM6, ZFHX3, TAF8, CYP26A1, COA8, GARRE1, EPB41, RUNX3, EXOC6, CYP26C1, FMOD, TMEM39B, MCTP2, CADM1, TMEM179, CKB, NCMAP, MOCOS, ARID5B, GYS2, MSRA, DCAF6, IST1, HDAC1, CD247, CHIA, HOMER3, FFAR4, DCDC2B, RTKN2, TRIM3, DDX49, LRWD1, SYF2, SRRM1, YWHAG, LGI1, CRTC1, FRA10AC1, ZFYVE21, SLC25A42, BYSL, LONRF2, CIMAP3, BHLHE41, AKT1, IRF1, PDE6C, LSM14A, PRELP, HSPB1, HNMT, APBB1, OR52R1, CEP55, SPOPL, ADSS1, FSTL4, ATXN1L, CNGA4, MARCKSL1, KIF26A, HPX, RD3L, PRKRIP1, IQCC, AP1G1, TMEM200B, WTIP, TMEM234, UPF1, COMP, ARMC6, CCDC28B, EIF3I, POLR2J, CCND3, SMPD1, COPE, PTP4A2, PPP1R13B, MTDH, ORAI2, ADGRB2, SSC4D, FAM167B, RCSD1, LCK, PEF1, JAK3, GPI, IL3, OPCML, INF2, IL13, KRAS, ALKBH4, FOLR1, XRCC3, SS18L2, FHIP1B, PPP2CA, DHODH, ZNF821, KHDRBS1, SIVA1, ASPG, MPZL1, ZNF365, OR51E2
